Paper: PMC9374740 (part 2 of 2)
Source: Rummagene, which extracts columns of genes from supplementary tables. Genes are given as human symbols even where the study used another organism, and not in the table's order.

Column: 41419_2022_5152_MOESM3_ESM.xlsx-Sheet1-Unnamed_3
Caption: Supplementary Table S1
Genes (1734): AARS1 ABCA3 ABCB1 ABCB11 ABCB4 ABCB7 ABCC1 ABCC2 ABCC3 ABCC4 ABCC5 ABCC6 ABCD3 ABL1 ACAD11 ACADVL ACD ACE ACE2 ACP5 ACTA2 ACTB ACTC1 ACTG2 ACTN4 ACVRL1 ADA ADAM17 ADAM8 ADAMTS1 ADAMTS13 ADAMTS4 ADAMTSL1 ADCY10 ADCY8 ADCYAP1 ADGRG2 ADH1B ADIPOQ ADIPOR1 ADIPOR2 ADM ADORA1 ADORA2A ADORA2B ADPRH ADRB1 ADRB2 ADRB3 ADSL AFF4 AFP AGER AGT AGTR1 AGTR2 AHI1 AHR AHSA1 AHSG AIFM1 AIRE AKAP1 AKAP13 AKR1A1 AKT1 ALB ALDH2 ALDOB ALMS1 ALOX5 ALPL ALPP ALX4 AMBP AMY2A ANGPT1 ANGPT2 ANGPTL2 ANKMY2 ANKS6 ANLN ANO1 ANPEP ANTXR1 ANXA1 ANXA2 ANXA5 ANXA6 AOC1 AOC3 AP3B1 AP3D1 APC APCDD1 APCS APEX1 APOA1 APOA4 APOB APOC2 APOE APOL1 APPL1 AQP1 AQP3 AQP5 AQP9 AREG ARG1 ARL13A ARL13B ARL17A ARL2 ARL3 ARL4D ARL6 ARRB2 ARSA ARSB ARSH ASAH1 ASGR2 ASIC2 ASIC5 ASL ASS1 ASXL1 ATF4 ATL1 ATM ATP12A ATP1B1 ATP2A1 ATP2A2 ATP7A ATP7B ATP8B1 ATRAID AURKA AVPR2 AXIN2 AZU1 B3GAT1 B9D1 B9D2 BANF1 BANK1 BARHL1 BAX BBIP1 BBS1 BBS10 BBS12 BBS2 BBS4 BBS5 BBS7 BBS9 BCAR1 BCHE BCL2 BCL2L1 BCR BDKRB1 BDNF BECN1 BGLAP BID BIRC5 BLM BLOC1S3 BLOC1S6 BMI1 BMP1 BMP2 BMP3 BMP4 BMP6 BMP7 BMPR2 BPI BPIFB1 BRAF BRCA1 BRD4 BSG BSND BTNL2 C1S C2CD3 C3 C4A C5 C5AR1 C5orf52 CA2 CA4 CA9 CABIN1 CACNA1C CALCA CALCR CALD1 CALR CAMK2G CAMP CANT1 CAPN1 CAPN10 CASP1 CASP3 CASP8 CASP9 CAT CAV1 CBL CBS CC2D2A CC2D2B CCBE1 CCDC28B CCK CCKBR CCL11 CCL18 CCL19 CCL2 CCL21 CCL22 CCL26 CCL3 CCL4 CCL5 CCL7 CCN1 CCN2 CCNA2 CCNB1 CCND1 CCP110 CCR1 CCR2 CCR3 CCR4 CCR5 CCR6 CCR7 CCR9 CD14 CD160 CD163 CD177 CD1C CD207 CD209 CD226 CD274 CD28 CD2AP CD34 CD36 CD38 CD4 CD40 CD40LG CD44 CD52 CD55 CD59 CD5L CD63 CD68 CD69 CD79A CD80 CD8A CDC42 CDH1 CDH11 CDH23 CDH8 CDK1 CDK2 CDKAL1 CDKL1 CDKL2 CDKL3 CDKN1A CDKN2A CDKN3 CDX2 CEACAM3 CEACAM6 CEBPA CEBPB CELA3B CELSR2 CENPA CENPB CENPS CEP104 CEP120 CEP164 CEP290 CEP41 CEP76 CEP83 CETP CFAP418 CFHR1 CFL1 CFLAR CFTR CGA CHAT CHGA CHI3L1 CHIA CHIT1 CHKB CHN1 CHRD CHRM1 CHRM3 CHUK CLCN1 CLCN3 CLCN4 CLCN5 CLCN7 CLCNKA CLCNKB CLDN16 CLDN5 CLEC7A CLEC9A CLIC1 CLINT1 CLPS CLTCL1 CLU CMA1 CNR1 CNTLN CNTN3 COL14A1 COL18A1 COL1A1 COL1A2 COL25A1 COL2A1 COL3A1 COL4A2 COL4A3 COL5A1 COL5A2 COL7A1 COMMD1 COMP COQ2 COQ6 COQ8B CORO1A CP CPA1 CPA3 CPLANE1 CPOX CPT1A CPT2 CR1 CRB2 CREB1 CREBBP CRHR1 CRIM1 CRP CRYAB CSE1L CSF1 CSF2 CSF3 CSK CSN1S1 CSPP1 CST3 CSTB CTC1 CTCF CTLA4 CTNNB1 CTRC CTSB CTSD CTSG CTSK CTSL CTSV CUBN CUX1 CX3CR1 CXADR CXCL1 CXCL10 CXCL11 CXCL12 CXCL13 CXCL17 CXCL2 CXCL3 CXCL5 CXCL6 CXCL8 CXCL9 CXCR1 CXCR2 CXCR3 CXCR4 CXCR5 CYBA CYBB CYCS CYGB CYP11A1 CYP11B1 CYP11B2 CYP17A1 CYP19A1 CYP1A1 CYP1A2 CYP26A1 CYP27A1 CYP2C19 CYP2D6 CYP2E1 CYP2J2 CYP2R1 CYP3A4 CYSLTR1 DAB2 DAG1 DCDC2 DCLK1 DCN DCTN1 DDAH1 DDIT3 DDR1 DDX41 DEFA1 DEFB1 DEFB4A DES DHCR24 DHCR7 DKC1 DKK1 DKK3 DKK4 DLAT DLK1 DLL4 DLX3 DMBT1 DMD DNAH5 DNAH8 DNAJA2 DNASE1 DNASE1L3 DNMT1 DPH1 DPP4 DRC7 DRD2 DRD4 DSG1 DSP DTNBP1 DUSP19 DYNC2H1 DYNC2I1 DYNC2I2 DYNC2LI1 DYNLL1 DYNLT2B E2F1 ECE1 ECEL1 EDN1 EDN2 EDN3 EDNRA EDNRB EEF1A1 EFS EGF EGFR EGLN3 EGR1 EHD1 EHF EIF2AK2 EIF2S1 ELANE ELAVL1 ELK1 ELN ELOB ELOC ELP1 ENG ENO1 ENO2 ENPP1 ENPP2 ENTPD1 ENTPD2 EOGT EP300 EPAS1 EPCAM EPHA3 EPHX1 EPO EPX ERBB2 ERBB3 ERBB4 ESR1 ETFA ETS2 EVC EVC2 EXOC7 EXOSC10 EXOSC9 EZH2 EZR F10 F11R F2 F2R F2RL1 F2RL2 F3 F5 F7 F9 FABP12 FABP4 FADD FADS2 FAH FAM20A FAN1 FAS FASLG FBL FBLN5 FBN1 FCGR2A FCGR2B FCGR3B FCN2 FDFT1 FDPS FECH FERMT2 FGA FGF1 FGF10 FGF19 FGF2 FGF21 FGF23 FGF7 FGF9 FGFR1 FGFR2 FGFR3 FHIT FHOD1 FKBP5 FKTN FLG FLNA FLNC FLOT1 FLOT2 FLT1 FLT3 FN1 FOS FOXE1 FOXF1 FOXL2 FOXM1 FOXO3 FOXP3 FPR1 FSTL1 FTL FTO FURIN FUT2 FUT3 FXYD5 FZD1 FZD4 G6PC1 G6PD GAA GAD2 GALNS GAS6 GATA1 GATA2 GATA3 GATA4 GATA6 GBA1 GBA3 GBE1 GC GCG GCLC GDF15 GDF2 GFAP GFER GFM2 GGT1 GH1 GHR GHRL GHSR GJA1 GJA5 GJB1 GJB2 GJB4 GLIS2 GLIS3 GNA11 GNAI1 GNAI2 GNRH1 GOT1 GP2 GPBAR1 GPC1 GPER1 GPHA2 GPR35 GPT GREM1 GRM1 GRN GRP GSK3B GSN GSR GSTA1 GSTM1 GSTM3 GSTP1 GSTT1 GUCA2A GUCY2C GUSB GZMB H2AX H6PD HABP2 HADHB HAMP HAP1 HARS1 HAVCR1 HAVCR2 HAX1 HBA1 HBA2 HBB HBEGF HCCS HCRT HDAC2 HDAC3 HDAC4 HEXA HEY1 HFE HGF HGFAC HIF1A HIF1AN HIPK2 HJV HLA-A HLA-B HLA-C HLA-DPB1 HLA-DQA1 HLA-DQB1 HLA-DRA HLA-DRB1 HLA-G HLF HMGA2 HMGB1 HMOX1 HNF1B HNF4A HNRNPA1 HOXC11 HP HPRT1 HPS1 HPS3 HPS4 HPS5 HPS6 HPSE HRH1 HRH2 HSP90AA1 HSPA1A HSPA1B HSPA4 HSPA5 HSPA8 HSPB1 HSPB2 HSPD1 HSPE1 HSPG2 HTR1B HTR2A HYLS1 IARS1 ICAM1 ICAM2 ICOS ICOSLG ID1 ID2 IDO1 IFI16 IFIH1 IFNA1 IFNA10 IFNA2 IFNB1 IFNG IFNGR1 IFNGR2 IFNL3 IFRD1 IFT122 IFT140 IFT172 IFT27 IFT43 IFT46 IFT52 IFT54 IFT56 IFT57 IFT74 IFT80 IFT88 IGF1 IGF1R IGF2 IGF2BP2 IGFBP1 IGFBP2 IGFBP3 IGFBP5 IKBKB IL10 IL10RA IL11 IL12A IL12B IL12RB1 IL12RB2 IL13 IL13RA1 IL13RA2 IL16 IL17A IL17F IL17RA IL17RC IL18 IL18BP IL18R1 IL1A IL1B IL1R1 IL1RAPL1 IL1RAPL2 IL1RN IL2 IL20 IL22 IL2RA IL2RB IL3 IL31 IL33 IL33R IL4 IL4R IL5 IL5RA IL6 IL6R IL6ST IL7 IL9 ILK INF2 ING4 INHA INHBA INHBB INPP5E INS INSR INVS IPO9 IQCB1 IRF1 IRF5 IRS1 IRS2 ITGA1 ITGA2 ITGA2B ITGA3 ITGA4 ITGA5 ITGAM ITGAV ITGB2 ITGB4 ITGB8 ITPA IVL JAG1 JAK1 JAK2 JMJD6 JUN JUP KANK1 KANSL1 KARS1 KATNIP KCNH1 KCNJ1 KCNJ11 KCNK3 KCNN4 KCNQ1 KCP KDM3A KDM6B KDR KHSRP KIAA0586 KIF21A KIF3A KIF7 KIFC3 KIT KITLG KL KLF12 KLF15 KLF4 KLF6 KLRK1 KNG1 KRT13 KRT14 KRT16 KRT17 KRT18 KRT19 KRT20 KRT5 KRT7 KRT8 LACTB LAMA3 LAMA5 LAMC2 LAMP1 LAMP2 LAP3 LARGE1 LARS1 LBP LBR LBX2 LCA5 LCAT LCK LCN1 LCN2 LDHA LDHC LEF1 LEMD3 LEP LEPR LGALS1 LGALS3 LGALS4 LGALS9 LIMK1 LIN7C LIPA LIPF LIPG LMNA LNX1 LOX LOXL2 LPA LPL LPO LRAT LRP2 LRP5 LRRCC1 LTA LTBP1 LTBP4 LTC4S LTF LYST LYZ LZTFL1 MADCAM1 MAP2K1 MAP2K5 MAP3K5 MAP3K7 MAPK1 MAPK10 MAPK14 MAPK3 MAPK7 MAPK8 MAPKAP1 MAPKBP1 MAPT MAS1 MASP2 MAT2A MB MBL2 MBTPS2 MC1R MCHR1 MCL1 MCM2 MDK MDM2 MECP2 MED12 MERTK MEST MET MFF MGMT MGP MICA MICALL2 MIF MIP MITF MKKS MKS1 MLN MLXIPL MMP1 MMP10 MMP11 MMP12 MMP13 MMP14 MMP16 MMP17 MMP2 MMP3 MMP7 MMP8 MMP9 MNDA MPO MPP2 MRAP MRTFA MS4A2 MSBP1 MSN MSR1 MST1 MSTN MT-ATP6 MT-ATP8 MT-CO2 MT-ND4 MT2A MTHFR MTOR MUC1 MUC13 MUC2 MUC3A MUC4 MUC5AC MUC6 MUC7 MYC MYD88 MYH11 MYL3 MYLK MYO1E MYO5B MYO6 MYO7A MYO9A MYOD1 NAGA NAGLU NARS2 NAT1 NAT2 NBAS NBN NCF1 NCOA3 NDRG2 NDUFAB1 NDUFS4 NEDD4 NEK1 NEK4 NEK8 NEK9 NELL1 NES NEU1 NF2 NFE2L2 NFKB1 NFKBIA NGF NGFR NHERF1 NHERF2 NID1 NKX2-1 NLRC4 NLRP3 NME1 NME4 NOD1 NOD2 NODAL NOG NONO NOS1 NOS2 NOS3 NOTCH1 NOTCH2 NOTCH3 NOTCH4 NOX1 NOX4 NPEPPS NPHP1 NPHP3 NPHP4 NPHS1 NPHS2 NPM1 NPPA NPPB NPPC NPR1 NPR2 NPY NPY4R NR1H2 NR1H3 NR1H4 NR1I2 NR1I3 NR3C1 NR3C2 NR5A1 NRAS NREP NRG1 NT5E NTRK2 NTS NUCB2 NUP107 NXNL1 NXPH4 OAS1 OCA2 OCRL ODC1 OFD1 OGG1 OGT ORAI1 OSM OTC OXA1L P2RX7 PAH PARK7 PATJ PAX2 PAX3 PCDH15 PCK2 PCM1 PCNA PDCD4 PDCD6 PDE3A PDE4A PDE4D PDE5A PDE6D PDGFA PDGFB PDGFC PDGFRA PDGFRB PDIA3 PDP1 PDPK1 PDPN PDXP PDZK1 PECAM1 PEPD PEX1 PEX5 PEX7 PF4 PGF PGK1 PGM1 PGR PHB1 PHF11 PHKG2 PHOX2A PI4KA PIGA PIK3C2A PIK3CA PIK3CG PIN1 PITX2 PKD1 PKD1L1 PKD2 PKDREJ PKHD1 PKHD1L1 PLA2G2A PLA2G4A PLA2G6 PLAT PLAU PLAUR PLCD1 PLCE1 PLCG2 PLEC PLG PLIN1 PLLP PLOD2 PLXNC1 PLXND1 PMEL PMM2 PMPCA PNLIP PNP PNPLA3 PNPLA6 POC1B POMC POMGNT2 POMT1 PON1 PON2 POSTN POU2AF1 PPARA PPARD PPARG PPBP PPP2CA PPP2R1A PPP2R1B PPP3CA PRDX2 PRDX5 PRF1 PRG2 PRKAA1 PRKAA2 PRKAB1 PRKACA PRKAG2 PRKAR1A PRKAR1B PRKAR2A PRKAR2B PRKCA PRKCB PRKCD PRKCE PRKCSH PRKD1 PRKDC PRKG1 PRL PROCR PROK2 PROKR2 PROM1 PRPS1 PRSS1 PRSS2 PRSS23 PRSS3 PRSS8 PRTN3 PSAP PSMA1 PSMB8 PSMB9 PSMC4 PSMC6 PSMD2 PSMD7 PSMD9 PTCH1 PTDSS1 PTEN PTGER2 PTGES3 PTGIR PTGS1 PTGS2 PTH PTH1R PTK2 PTPN11 PTPN13 PTPN22 PTPRC PTPRO PTRH2 PTX3 PYY QDPR RAB11A RAB27A RAB5A RAB8A RAC1 RACK1 RAD51C RAF1 RAG1 RAMP3 RAN RAPGEF3 RARA RARB RARS1 RASA1 RASAL1 RASSF1 RASSF6 RBCK1 RBP1 RBP3 RBP4 RBPJ RCBTB1 RCC1 RCN1 RCN2 RECK REG1A REG3A RELA REN RET RETN REV3L RGCC RGS5 RHO RHOA RHOD RICTOR RLN1 RLN2 RNASE3 RNF111 RNPC3 RO60 ROBO1 ROCK1 ROCK2 RPGR RPGRIP1 RPGRIP1L RPS17 RPS27A RPS6 RPS6KA1 RPS6KA3 RPS6KB1 RSPO2 RTL1 RTN4 RUNX1 RUNX2 RXRA RXRB RYK RYR2 S100A1 S100A10 S100A12 S100A4 S100A8 S100A9 S1PR1 S1PR2 SAA1 SAGE1 SALL4 SAT1 SATB1 SBDS SCAI SCARB2 SCD SCGB1A1 SCN1A SCNN1A SCNN1B SCNN1G SCT SCTR SDC1 SDCCAG8 SDK2 SEC61A1 SELE SELENOP SELL SELP SEMA4A SEPSECS SERPINA1 SERPINA12 SERPINA3 SERPINA7 SERPINB1 SERPINB2 SERPINB3 SERPINC1 SERPINE1 SERPINF1 SERPINF2 SERPINH1 SETD2 SFRP1 SFRP2 SFRP4 SFTPA1 SFTPA2 SFTPB SFTPC SFTPD SGCB SGK1 SHBG SHH SHOX SHOX2 SHROOM3 SIGLEC1 SIL1 SIRT1 SKI SKIC2 SKIC3 SKIL SLC10A2 SLC11A1 SLC12A1 SLC12A3 SLC15A2 SLC17A5 SLC1A5 SLC22A1 SLC22A12 SLC22A4 SLC23A2 SLC24A5 SLC25A13 SLC26A4 SLC29A3 SLC30A7 SLC34A1 SLC34A2 SLC34A3 SLC35A2 SLC37A4 SLC40A1 SLC45A2 SLC4A1 SLC4A4 SLC4A5 SLC4A7 SLC4A8 SLC5A1 SLC6A14 SLC6A18 SLC6A4 SLC7A2 SLC9A1 SLC9A3 SLIT2 SLPI SMAD1 SMAD2 SMAD3 SMAD4 SMAD6 SMAD7 SMARCA4 SMARCAL1 SMPD1 SMUG1 SMURF2 SNAI1 SNRNP70 SOAT2 SOCS1 SOCS3 SOD1 SOD2 SOD3 SOS1 SOST SOSTDC1 SOX10 SOX3 SOX9 SP1 SP100 SP110 SPARC SPHK1 SPINK1 SPINK5 SPINT1 SPINT2 SPP1 SPRY2 SQSTM1 SRC SREBF1 SRF SRY SST SSTR2 SSTR3 ST13 STAR STAT1 STAT3 STAT4 STAT5B STAT6 STC1 STH STUB1 STX1A STX5 STX8 SULF1 SULF2 SULT1A3 SULT2A1 SVIL SYK SYNM SYP TAC1 TACR2 TAGLN TALDO1 TAP1 TAP2 TBX21 TBX3 TBXAS1 TBXT TCF3 TCF4 TCF7 TCF7L2 TCN2 TCTN1 TCTN2 TCTN3 TEK TERT TET1 TET2 TF TFAP2A TFF3 TFRC TG TGFA TGFB1 TGFB2 TGFB3 TGFBR1 TGFBR2 TGFBR3 TGIF1 TGM2 THBD THBS1 THG1L THPO THY1 TIA1 TIAM1 TIE1 TIMP1 TIMP2 TIMP3 TIMP4 TINAG TJP1 TJP2 TKT TLR1 TLR2 TLR3 TLR4 TLR5 TLR7 TLR8 TLR9 TMC6 TMEM107 TMEM138 TMEM17 TMEM216 TMEM218 TMEM231 TMEM237 TMEM256 TMEM67 TMEM80 TMSB4X TNC TNF TNFAIP3 TNFAIP6 TNFRSF10A TNFRSF10B TNFRSF11B TNFRSF1A TNFRSF1B TNFRSF25 TNFRSF6B TNFSF10 TNFSF11 TNFSF12 TNFSF13 TNFSF13B TNFSF14 TNFSF15 TOP1 TP53 TP53BP1 TP63 TPM1 TPMT TPO TPT1 TRAF6 TRAM2 TRAP1 TRB TREH TREM1 TRH TRIM21 TRIM32 TRIM37 TRPC6 TRPM6 TRPM7 TRPS1 TRPV1 TRPV4 TRPV6 TSC1 TSC2 TSLIG3C TSLP TSPAN7 TSSK1B TTC21B TTC8 TTLL6 TTN TTR TUBB TUBB3 TULP4 TWIST1 TWNK TXN TXNDC15 TYMP TYMS TYR TYRP1 UBA52 UBB UBC UBE2L3 UBE3A UBR1 UCHL1 UGCG UGT1A1 UMOD UROD UROS USH1C USH2A USP10 UTRN UTS2 VAMP3 VAPB VASH1 VCAM1 VCAN VCP VDAC1 VDR VEGFA VEGFC VEGFD VHL VIM VIP VPS13B VPS33A VPS45 VTN VWF WDPCP WDR19 WDR35 WDR73 WFDC2 WIF1 WNK4 WNT1 WNT10B WNT3A WNT5A WNT7B WT1 WWTR1 XBP1 XCL1 XDH XIAP XPNPEP3 XRCC1 XRCC3 XYLT1 YAP1 YBX1 YWHAQ YY1 ZC4H2 ZEB1 ZFP36 ZNF423 ZNF592

Column: 41419_2022_5152_MOESM3_ESM.xlsx-Sheet1-Unnamed_4
Caption: Supplementary Table S1
Genes (860): A2M AARS1 ABCB1 ABCB7 ABCC6 ABL1 ABO ACADVL ACE ACE2 ACTA2 ACTC1 ACTN2 ACVRL1 ADA ADAM17 ADAM8 ADAMTS1 ADAMTS13 ADAMTS4 ADAMTS5 ADAMTSL1 ADCY10 ADH1B ADIPOQ ADK ADM ADORA1 ADORA2A ADORA2B ADPRH ADRB1 ADRB2 ADRB3 AGER AGL AGT AGTR1 AGTR2 AHSG AIF1 AIFM1 AKAP6 AKT1 ALB ALDH2 ALDOB ALMS1 ALOX5 ALOX5AP AMBP ANGPT1 ANGPT2 ANKS6 ANPEP ANXA1 ANXA5 AOC3 AP3B1 AP3D1 APCS APEX1 APOA1 APOA4 APOB APOC2 APOE ARG1 ARL13B ARSB ASAH2 ASIC3 ASXL1 ATP1B1 ATP2A2 AVPR2 AZIN1 BAX BBS2 BCHE BCL2 BCL2L1 BCR BDKRB1 BDNF BGLAP BIRC5 BLM BMP2 BMP6 BMP7 BPI BRAF BRCA1 BRD4 BSG BSND C1S C3 C4A C5 CA2 CA9 CACNA1C CALCA CALR CAMK2G CASP1 CASP3 CASP8 CASP9 CAST CAT CAV1 CBL CBS CCL11 CCL18 CCL2 CCL21 CCL26 CCL3 CCL4 CCL5 CCL7 CCL8 CCN1 CCN2 CCND1 CCR1 CCR2 CCR5 CCR6 CCR7 CD14 CD163 CD177 CD28 CD34 CD36 CD4 CD40 CD40LG CD55 CD59 CD63 CD69 CD79A CD80 CD8A CDKN1A CDKN2A CDKN3 CDSN CELSR2 CENPA CENPB CETP CHAT CHD3 CHD4 CHGA CHI3L1 CHKB CHRM1 CHRM3 CLCN1 CLDN5 CLU CMA1 CNR1 CNR2 COL1A1 COL1A2 COL3A1 COL4A2 COL6A3 COL7A1 COQ2 CP CPT1A CPT2 CR1 CREB1 CREBBP CRHR1 CRP CRYAB CSF1 CSF2 CSF3 CST3 CTF1 CTLA4 CTNNA3 CTNNB1 CTSB CTSD CTSG CTSL CX3CR1 CXADR CXCL10 CXCL12 CXCL2 CXCL6 CXCL8 CXCL9 CXCR1 CXCR2 CXCR3 CXCR4 CYBA CYBB CYCS CYP11A1 CYP11B1 CYP11B2 CYP17A1 CYP19A1 CYP1A2 CYP27A1 CYP2C19 CYP2D6 CYP2J2 CYP3A4 CYSLTR2 DAG1 DCN DDAH1 DDX41 DES DKK1 DLD DMD DNAH8 DNAJB6 DNASE1 DOLK DPP4 DRD2 DSP DYNC2H1 ECE1 EDN1 EDN2 EDN3 EDNRA EDNRB EFHC2 EFS EGFR EGLN3 EGR1 EIF2AK2 ELANE ELN EMD ENG ENO1 ENPP1 ENTPD1 EP300 EPAS1 EPHA3 EPHX1 EPO ERBB2 ERBB3 ERBB4 ESR1 EXOSC10 EXOSC9 F10 F13A1 F2 F2R F2RL1 F3 F5 F7 F9 FABP12 FABP4 FADS2 FAH FAM111B FAM20A FAP FAS FASLG FBL FBLN5 FBN1 FBXO32 FCGR2A FCGR3B FDFT1 FGA FGF1 FGF2 FGF21 FGF23 FGF9 FGFR1 FGFR3 FKTN FLNA FLNC FLT1 FN1 FOS FPR1 FTO FUT2 G6PD GAA GAS6 GATA1 GATA2 GATA4 GATA6 GBA1 GBE1 GC GCG GCLC GDF15 GDF2 GFAP GGT1 GH1 GHR GHRL GHSR GJA1 GJA5 GJC1 GNA11 GNAI1 GNRH1 GOT1 GPT GREM1 GRP GSK3B GSN GSR GSTM1 GSTP1 GSTT1 GUSB GZMB H6PD HADHB HAMP HARS1 HBA1 HBA2 HBB HCCS HFE HGF HIF1A HIF1AN HIPK2 HJV HLA-A HLA-B HLA-C HLA-DPB1 HLA-DQA1 HLA-DQB1 HLA-DRB1 HLA-G HMGB1 HMOX1 HNRNPA1 HP HPS1 HPSE HRH1 HRH2 HSP90AA1 HSPA1A HSPA1B HSPA4 HSPA8 HSPB1 HSPD1 HSPE1 HSPG2 HTR2A IARS1 ICAM1 ICOS ID2 IFIH1 IFNA1 IFNA2 IFNB1 IFNG IGF1 IGF1R IGF2 IGFBP1 IGFBP3 IGFBP5 IL10 IL10RA IL11 IL12A IL12B IL12RB1 IL12RB2 IL13 IL16 IL17A IL17F IL18 IL18BP IL1A IL1B IL1R1 IL1RAPL2 IL1RN IL2 IL2RA IL2RB IL3 IL33 IL33R IL4 IL4R IL5 IL6 IL6R IL6ST ILK INHBA INS INSR IRF1 IRF5 IRS1 IRS2 ITGA2 ITGA2B ITGA3 ITGA4 ITGA7 ITGAM ITGB2 JAK1 JAK2 JUN JUP KALRN KARS1 KCNH1 KCNJ11 KCNN4 KCNQ1 KDR KITLG KLF12 KLF4 KNG1 KRT14 KRT18 KRT5 KRT74 KRT8 LAMA2 LAMA3 LAMC2 LAMP2 LARGE1 LBP LCAT LCN2 LDHA LEP LGALS1 LGALS3 LGALS4 LIMK1 LIPG LMNA LOX LPA LPAR1 LPL LTA LTB4R LTF MAP2K1 MAP3K5 MAPK1 MAPK10 MAPK14 MAPK3 MAPK8 MAPT MAS1 MASP2 MB MBL2 MDK MECP2 MERTK MFAP5 MGP MICA MIF MLN MLXIPL MMP1 MMP10 MMP13 MMP14 MMP2 MMP3 MMP8 MMP9 MORC3 MPL MPO MPP2 MRAP MT-CO2 MT-ND4 MT2A MTHFR MTOR MUC4 MYC MYD88 MYH11 MYL3 MYLK MYOD1 NAGA NAGLU NARS2 NBN NDUFS4 NEU1 NF2 NFE2L2 NFKB1 NFKBIA NGF NHERF2 NLRP3 NOD2 NODAL NOS1 NOS2 NOS3 NOTCH1 NOTCH3 NPM1 NPPA NPPB NPPC NPR1 NPR2 NPY NR1H2 NR1H3 NR1H4 NR1I2 NR3C2 NRAS NRG1 NT5E NTS NUCB2 NUDT6 OCRL ORAI1 OTC OXA1L P2RY1 P2RY11 P2RY2 P2RY6 PARK7 PDE3A PDE4A PDE4D PDE5A PDGFA PDGFB PDGFC PDGFRA PDP1 PECAM1 PEX1 PEX5 PEX7 PF4 PGF PGR PI3 PIGA PIK3C2A PIK3CA PIK3CG PIK3R4 PINK1 PKDREJ PLA2G4A PLA2G6 PLA2G7 PLAT PLAU PLAUR PLCB3 PLEC PLG PLIN1 PLN PLOD1 PLOD2 PMM2 POLG2 POMC POMGNT1 POMGNT2 POMT1 PON1 PON2 POSTN PPARA PPARD PPARG PPBP PPP3CA PRDX5 PRF1 PRKAA2 PRKAB1 PRKAG2 PRKAR1A PRKCA PRKCE PRKG1 PRL PROCR PROM1 PRTN3 PSAP PSMA6 PSMA7 PSMB8 PSMC3 PSMC5 PTCH1 PTEN PTGS1 PTGS2 PTH PTPA PTPN11 PTPN22 PTPRC PTX3 QDPR RAD51C RAF1 RAMP3 RASA1 RBCK1 RBP1 RBP3 RBPJ RECK REG3A REN RET RETN RHOA RLN2 RO60 RPS19 RPS27A RPS4X RPS4Y1 RPS6KB1 RXRA RYR1 RYR2 RYR3 S100A1 S100A4 S100A9 S1PR1 SAA1 SBDS SCN4A SELE SELL SELP SERPINA1 SERPINA12 SERPINA3 SERPINA7 SERPINB2 SERPINC1 SERPINE1 SERPINF1 SERPINF2 SETD2 SFTPD SGCB SHBG SHH SHOX SHOX2 SIL1 SIRT1 SKI SLC12A3 SLC17A5 SLC25A13 SLC26A8 SLC4A4 SLC6A18 SLC6A4 SLC9A1 SMAD2 SMAD3 SMAD4 SMARCA4 SNRNP70 SOCS1 SOCS3 SOD1 SOD2 SOD3 SOS1 SP1 SP3 SPARC SPP1 SQSTM1 SRC SREBF1 SRF SRY STAT1 STAT3 STAT4 STAT5B STC1 SULT1A3 SULT1E1 TARS1 TBXAS1 TBXT TCF4 TCN2 TEK TET1 TET2 TF TFG TG TGFB1 TGFB2 TGFB3 TGFBR1 TGFBR2 TGM2 THBD THBS1 THBS4 THPO THY1 TIA1 TIMP1 TIMP2 TIMP3 TIMP4 TK2 TLR2 TLR3 TLR4 TLR5 TLR9 TM6SF2 TMEM43 TNC TNF TNFRSF11B TNFRSF1A TNFRSF1B TNFRSF25 TNFSF10 TNFSF11 TNFSF12 TOLLIP TOP1 TP53 TPM1 TPO TPT1 TRAP1 TREM1 TRH TRIM21 TRIM32 TRIM37 TRPM7 TRPV1 TRPV4 TSC1 TSC2 TSLP TSPY1 TSSK1B TTN TTR TUBB TUBB3 TWIST1 TWNK TXN TYMP UBE2D1 UBR1 UGT1A1 UMOD UTRN UTS2 VCAM1 VCAN VCP VDR VEGFA VEGFC VEGFD VHL VIM VIP VMA21 VPS4A VTN VWF WNT1 XCL1 XDH XIAP XRCC1 XRCC3 XYLT1 YBX1 ZC3H12A

Column: 41419_2022_5152_MOESM3_ESM.xlsx-Sheet1-Unnamed_5
Caption: Supplementary Table S1
Genes (1382): A1CF A4GNT AATF ABCB1 ABCB11 ABCC3 ABCE1 ABHD16A ABHD5 ACAA1 ACAP1 ACE2 ACO1 ACOXL ACP6 ACSM2A ACSM3 ACTL10 ACTR6 ACTRT2 ADAD1 ADAMTS1 ADAP2 ADGB ADGRL3 ADH5 ADK ADM ADORA2B ADPRHL1 AFG3L2 AFM AGER AGRP AGTR2 AHCYL2 AIFM2 AIG1 AIMP1 AIRIM AKAP1 ALDH1B1 ALDOC ALKBH1 ALS2CL AMER2 ANAPC10 ANGPTL3 ANKRD11 ANKRD29 ANKRD30BL ANKRD7 ANXA8L1 AP5S1 APBB3 APIP APOA4 APOH AQP1 ARAP2 AREG ARFGEF1 ARHGAP10 ARHGAP17 ARHGAP19 ARHGEF16 ARL14 ARL6IP1 ARL6IP6 ARL9 ARMC5 ASB10 ASB2 ASB4 ASCC1 ASCC3 ASCL4 ASPH ATAD1 ATAD3A ATF6B ATG12 ATG5 ATG9B ATOH7 ATOSA ATP13A1 ATP2B3 ATP5PB ATP5PO ATXN3L ATXN7 ATXN7L2 AURKA AZIN1 B9D2 BAP1 BARHL1 BATF BAZ1B BBS12 BCAM BCAR3 BCAT2 BCL10 BCL2L13 BCOR BECN1 BFAR BHLHE22 BICDL2 BID BMP15 BMS1 BOD1 BORA BRINP2 BRK1 BTAF1 BTBD1 BTBD16 BTC BTLA BUB1 BUD23 C10orf120 C11orf21 C11orf71 C12orf42 C17orf107 C19orf73 C1GALT1C1 C1orf74 C20orf141 C2CD4A C3 C3orf62 C4orf17 C6orf132 C6orf141 C6orf52 C6orf58 C8orf74 CA5B CA9 CACNA1A CACNA1B CACNB2 CALML3 CAMKV CANX CAPN10 CARMIL2 CASP12 CATSPERB CAV1 CAV2 CBS CCDC149 CCDC169 CCDC39 CCDC43 CCDC47 CCDC71 CCKAR CCL1 CCL11 CCL3L1 CCNA1 CCNA2 CCNC CCNH CCNL2 CCR4 CCR7 CCT8 CD164L2 CD2 CD22 CD244 CD27 CD3E CD5 CD6 CD7 CD79B CD82 CDC23 CDC27 CDC6 CDCA7 CDH6 CDK2 CDR2L CEACAM19 CEBPZ CELF2 CELSR3 CEMP1 CEND1 CENPE CENPI CENPK CENPT CEP104 CEP44 CEP85 CEPT1 CERS4 CES3 CES5A CFAP299 CFAP97 CFDP1 CFP CGNL1 CHAC2 CHCHD3 CHGB CHMP2B CHRNA10 CHRNA5 CHST2 CHTF8 CIMAP1B CIMAP2 CISD2 CLCA1 CLCN2 CLEC1A CLEC3B CLEC4C CLEC6A CLEC9A CLU CLXN CLYBL CMA1 CMC2 CMSS1 CNFN CNNM4 CNR2 CNTD1 CNTN3 CNTNAP3 COA1 COA7 COL6A5 COL6A6 COL7A1 COL9A1 COMMD10 CORO1B CORO2A COX11 COX4I2 CPLX3 CPNE8 CPPED1 CRCP CREB3L3 CRLF1 CRYBA2 CSF2RB CSGALNACT1 CSRP2 CSTF2 CTBP2 CTDP1 CTLA4 CTNS CTSG CWC22 CWC27 CXCL10 CXCR6 CYB561D1 CYB5B CYBC1 CYP27C1 CYP4F8 CYSLTR1 CYSTM1 D2HGDH DAPK3 DAZ1 DAZL DBP DBT DBX1 DCAF7 DCANP1 DCP1B DCST1 DCTPP1 DDAH1 DDIT4 DDX18 DDX19A DDX21 DDX3X DDX50 DDX54 DEFB1 DEFB4A DEGS1 DENND1C DEPDC1 DGKE DGKG DHCR7 DHX32 DIDO1 DKC1 DKK1 DLGAP2 DLGAP3 DLGAP4 DLL1 DLX1 DLX3 DNAAF5 DNAI2 DNAJA3 DNAJC11 DNAJC25-GNG10 DNM1 DOK4 DPAGT1 DPF2 DRC5 DRP2 DSG2 DTX1 DUOXA1 DUS3L DUSP16 DUSP28 DUSP8 DUSP9 DYNC1LI1 DYNLL2 DYNLT4 DZIP1 E2F4 E4F1 ECEL1 ECHDC2 ECT2 EEF1E1 EFNB2 EFR3B EFTUD2 EGF EIF3A EIF3L EIF4B EIF4H ELOVL5 ELOVL6 ELP4 EMC1 EMC4 EMC7 ENDOD1 ENKUR ENOPH1 ENOSF1 EPOR ERCC2 ERCC8 ERGIC1 ERGIC3 ERP27 ERVFRD-1 ESD ETV2 EVA1C EVPLL EXOC3L2 EXOSC2 EXOSC8 EXTL1 EXTL2 F13B F2RL2 F5 FAAH FABP1 FAH FAIM2 FAM151B FAM161A FAM162B FAM193B FAM217A FAM222B FAM229B FAM241B FAM25G FAM3C FAM89B FAM90A1 FASTK FASTKD1 FASTKD2 FBXO46 FBXW10 FBXW10B FCF1 FCGBP FCRL3 FCRLB FERD3L FGD3 FHIT FIGN FIP1L1 FKBP10 FKBP8 FKTN FLT3 FNBP1 FNDC9 FOLR3 FOXA2 FRAT1 FRK FRMD4A FRMPD4 FRRS1 FXR1 G2E3 G3BP1 G6PC2 GAB3 GADD45A GALNT12 GALNT13 GALNT3 GALNT6 GALNT7 GALR1 GARIN1A GART GAS1 GATA1 GATC GATD3 GCAT GCLM GCNA GDF15 GDNF GEMIN5 GET4 GFAP GFOD1 GGCX GHRL GJD4 GK3 GLIS2 GLYCTK GMPS GNA13 GNA14 GNB1 GNB3 GNG8 GNPDA1 GOLGA6B GOLGA7B GOLGA8B GOLPH3L GOT1 GPBP1 GPD2 GPM6A GPN3 GPR132 GPR15 GPR150 GPR151 GPR15LG GPR75 GRAMD1B GRAP GRAPL GRB14 GRIA3 GRIN3A GRIP1 GRIP2 GRK4 GSPT1 GTF2H1 GTSF1L GUCA2A GUCY2F GYPE GZMM H1-3 H1-5 H2AC15 H2AC16 H2AC21 H2AZ1 H3C11 H3C12 H4C13 H4C9 HACD3 HADHB HAO2 HARS2 HAVCR1 HBD HCAR1 HCRT HDC HENMT1 HERC5 HIBADH HILPDA HK1 HLTF HMG20A HMGB2 HMGN1 HMGXB3 HMMR HNRNPA2B1 HNRNPC HNRNPD HNRNPK HNRNPL HNRNPM HOOK2 HOPX HOXA1 HOXC6 HOXD9 HPRT1 HRG HS3ST1 HSD17B12 HSD17B7 HSH2D HSP90AA1 HSPD1 HYAL1 IAPP IARS1 ICAM2 ICAM3 ICOS IDH1 IFNAR1 IGDCC3 IGF2BP3 IGFL2 IGFLR1 IK IL16 IL17A IL17RC IL17REL IL19 IL1RAPL2 IL23A IL23R IL27RA IL3 IL3RA IL40 IMMT IMPG2 INCA1 INKA1 INPP5D INSL3 INSL5 INSL6 IP6K1 IP6K2 IP6K3 IPO11 IPO5 IQCH IQCN IRF2BP1 IRS2 IRX5 ISG15 ISG20 ISOC1 ISYNA1 ITGA2B ITPKB IWS1 JAG2 JAK3 JAML JHY JKAMP JUND JUP KCNA3 KCNAB3 KCNG2 KCNH7 KCNJ10 KCNMB4 KCTD15 KHDC1L KHK KHNYN KIAA0408 KIF21B KLC2 KLF8 KLHL14 KLHL2 KLHL6 KLK9 KLRB1 KNSTRN KPLCE KPNA2 KRT14 KRT16 KRT20 KRT6C KRT8 KRT80 KRT82 KRT84 KRT85 KRTCAP3 KTN1 LAD1 LAIR2 LAMB4 LAMC3 LARGE1 LARP1 LASP1 LAX1 LCE1E LCE3B LCE3D LCE3E LCE5A LCLAT1 LCNL1 LCORL LGALS9 LGALS9C LIF LILRA4 LIMD2 LMAN2L LOC728392 LOC728743 LOXHD1 LPAR2 LPL LRG1 LRP5 LRPPRC LRRC4B LRRC75B LSM12 LSM6 LTB LTB4R LY9 LYG1 LYG2 LYSMD4 LYZL1 LYZL4 MAD2L1 MADCAM1 MAFB MAGIX MAGT1 MAK MANEAL MAP2K1 MAP2K2 MAP2K7 MAP3K15 MAPK9 MAPKAPK2 MARK4 MARS2 MARVELD2 MAS1 MASP1 MAU2 MBOAT4 MCCC1 MCHR2 MCM2 MCOLN2 MED8 METTL15 METTL18 METTL2A MFN2 MGARP MGAT4B MGST2 MICAL1 MITD1 MKRN2 MLXIPL MMP24 MMP25 MMP27 MNMIP1 MOCS2 MRGBP MRGPRF MROH1 MRPL1 MRPL10 MRPL11 MRPL21 MRPL30 MRPL35 MRPL39 MRPL45 MRPS23 MRPS27 MRPS30 MRPS5 MRPS9 MRTO4 MS4A1 MS4A3 MSANTD1 MSH2 MSL3 MT1B MTA1 MTFP1 MTHFR MTIF2 MTX2 MXD4 MYCL MYO15B MYO1H MYRF MZF1 MZT1 NAA15 NAA25 NAA38 NAGPA NALCN NAMPT NAT10 NAT16 NAT2 NATD1 NBEAL2 NBPF6 NCALD NCBP2 NCR3 NDEL1 NDUFA2 NDUFB5 NDUFS8 NDUFV1 NDUFV3 NECAP1 NEK2 NEK9 NEMP1 NEU1 NFE2 NICN1 NIP7 NIPA2 NISCH NKD2 NKIRAS1 NKRF NKX2-8 NKX6-2 NLK NLRP1 NME6 NOA1 NOAZFP NOB1 NOC3L NOL9 NOLC1 NOM1 NOMO2 NONO NPEPL1 NPFF NPLOC4 NPY NR1H2 NR2C2 NR3C2 NRDC NRN1 NSMCE3 NUDT10 NUDT9 NUP37 NUP43 NUP54 OASL OBI1 ODF4 ODR4 OLA1 OLFML2A OLR1 OPHN1 OR10G9 OR10H1 OR12D3 OR1N1 OR2M2 OR2S2 OR2T5 OR4D2 OR51E1 OR52B2 OR52N4 OR52R1 OR56B4 OR5J2 OR6C68 OR8I2 OR9Q1 ORC4 OSGEP OSR2 OTULINL OTX2 P2RY8 P4HA1 PABIR2 PACSIN1 PALMD PAPOLA PARP15 PARPBP PBX1 PCBP4 PCCA PCDHA11 PCDHA4 PCDHA7 PCGF3 PCID2 PCMT1 PCSK2 PDE3B PDE8A PDIA4 PDIA6 PDXP PELI3 PFDN1 PFKM PFN2 PGK1 PGLYRP4 PGRMC1 PHB1 PHF13 PHF6 PHKG1 PIAS4 PIBF1 PIGR PIGS PIGV PIMREG PIP4P2 PISD PITPNB PITPNM3 PIWIL4 PKD1 PKDREJ PKLR PKP2 PLAU PLCXD1 PLEKHG2 PLEKHG5 PLGLB2 PLK1 PLN PLPPR2 PLS1 PLSCR3 PLXNB1 PMEL PMS1 PNCK PNO1 PNPLA6 POFUT1 POGLUT2 POLE3 POLG2 POLN POLR1B POLR1F POM121 POM121C PON1 POU2F3 POU3F1 PP2D1 PPAT PPFIA3 PPID PPM1K PPP1R10 PPP1R3A PPP2R5B PPP3R1 PRCP PRDX3 PRELID2 PRKCH PRMT5 PRPF39 PRPF40A PRSS12 PRSS37 PRSS41 PSMA1 PSMA7 PSMD11 PSMD12 PSRC1 PTCD2 PTCRA PTGDR2 PTGR1 PTGR2 PTPN21 PTPRU PVRIG PWP2 PWWP3B PYROXD1 RAB19 RAB20 RAB24 RAB3GAP1 RAB5A RABIF RAD23B RAD9B RAET1G RALA RANBP1 RASGRP2 RBBP9 RBM18 RBM26 RBM28 RBM3 RBM5 RBMXL1 RBP4 RCVRN RDH16 RDM1 REG1B RFPL1 RFTN1 RGS13 RGS8 RHEX RHOXF1 RHPN2 RIMS3 RIN3 RINT1 RIPOR1 RLIM RMI1 RMP64 RNF11 RNF32 RNF41 RNPEPL1 RNPS1 RPL32 RRAS RRM2 RRP15 RRP1B RSPH4A RSPO1 RTN4RL1 RTP3 RUFY3 RUMY4 RUNDC3A RUSF1 RWDD2B RYR2 RYR3 S100A12 S100A3 S100A4 S100A7 S100A8 SAA1 SAA2 SAA4 SAMD11 SAMD4B SAP130 SAP30 SAPCD1 SAPCD2 SAT1 SCAMP1 SCD5 SCGB1D4 SCN3A SCNN1D SCOC SCPEP1 SCRG1 SDHAF3 SDHB SDHD SEC11C SEC31B SEC61G SECTM1 SELP SEMA5A SERP1 SERPINB5 SESN3 SET SFRP1 SFRP2 SFRP4 SFXN1 SGK2 SGO2 SH3BP2 SH3BP5L SHC3 SHFL SHH SHISA3 SHISA5 SIAH1 SIRT6 SKA3 SKP1 SLC19A1 SLC20A1 SLC22A14 SLC25A4 SLC25A40 SLC25A45 SLC25A5 SLC25A52 SLC26A8 SLC2A11 SLC2A3 SLC34A1 SLC34A3 SLC35E2B SLC36A2 SLC41A1 SLC41A3 SLC4A3 SLC4A8 SLC5A10 SLC5A3 SLC5A9 SLC67A2 SLC6A7 SLC71A1 SLCO1B3-SLCO1B7 SLFNL1 SLIT1 SLX9 SMAD3 SMAD5 SMARCD2 SMG7 SMG8 SMIM14 SMIM21 SMNDC1 SMR3B SNRK SNRNP48 SNTN SNX6 SOCS1 SOX13 SOX15 SPACA4 SPAG5 SPATA31H1 SPCS3 SPDL1 SPG21 SPIB SPINK6 SPMIP7 SPOCK2 SPRYD4 SQSTM1 SRP68 SRSF12 SRSF5 SRSF9 SSB SST ST13 ST6GALNAC4 STAMBP STARD3 STAT2 STC2 STIM2 STIMATE STIP1 STK11IP STK24 STOX1 STXBP6 SUMO3 SUN1 SUPT16H SUPT20H SURF4 SURF6 SWSAP1 SYNE3 SYNJ2BP SYPL1 SYT1 SYT14 SYT17 SYT2 TADA3 TAF1A TAF7 TBC1D10C TBC1D14 TBC1D2 TBC1D3 TBC1D3B TBCB TBPL2 TCEAL5 TCEANC TCL1A TCP1 TCTN3 TDP2 TDRD6 TDRD9 TDRP TEK TENT5B TESC TESPA1 TEX13B TEX29 TFAP2E TGDS TGIF2 TGM7 THAP11 TIFAB TINAGL1 TIPARP TLE6 TM2D1 TM9SF2 TMA16 TMBIM6 TMED2 TMED6 TMED7 TMED7-TICAM2 TMEM101 TMEM117 TMEM144 TMEM14B TMEM14C TMEM177 TMEM182 TMEM185B TMEM190 TMEM192 TMEM214 TMEM243 TMEM270 TMEM37 TMEM38A TMEM38B TMEM43 TMEM74B TMEM79 TMEM87B TMIE TMPO TMPRSS12 TMX1 TNF TNFRSF10B TNFRSF13B TNFRSF19 TNFRSF4 TNFSF14 TOM1L1 TOM1L2 TOMM34 TOMM40 TOMM70 TOP1 TOP2A TOP3B TP53INP2 TP73 TPP2 TPPP3 TPSAB1 TRAF1 TRAF3IP3 TRAK1 TREML1 TREX1 TRIM25 TRIM37 TRMT61B TRPS1 TSPAN10 TSPAN11 TTC21A TTC24 TTC5 TTL TUBA1C TUBA4A TUBB2A TULP1 TVP23A TXNDC12 TXNRD1 TYK2 U2AF1 UBA2 UBE2D2 UBE2E3 UBE2J1 UBE2O UBP1 UBTD1 UBXN11 UCN2 UFM1 UGGT2 UGT2A3 UPK2 UPK3B URGCP USP10 USP14 USP32 UTP4 UVSSA VAMP4 VMAC VPS16 VPS54 VSIG4 VWC2 WASHC5 WDCP WDR12 WDR3 WDR37 WDR41 WDR43 WDR45 WDR55 WDR76 WDR97 WFDC1 WT1 WWC1 XCL2 YBX2 YES1 YIPF5 YJU2B YWHAG YY1 ZAN ZAP70 ZBED1 ZBP1 ZBTB20 ZBTB32 ZBTB47 ZC3H15 ZCCHC10 ZDHHC14 ZDHHC4 ZFP69 ZG16B ZGLP1 ZGPAT ZGRF1 ZHX2 ZIK1 ZIM3 ZNF101 ZNF12 ZNF134 ZNF16 ZNF18 ZNF20 ZNF227 ZNF250 ZNF266 ZNF283 ZNF322 ZNF35 ZNF414 ZNF433 ZNF44 ZNF517 ZNF544 ZNF548 ZNF557 ZNF559 ZNF560 ZNF562 ZNF564 ZNF565 ZNF575 ZNF589 ZNF609 ZNF630 ZNF662 ZNF668 ZNF684 ZNF692 ZNF737 ZNF763 ZNF80 ZNF823 ZNF844 ZNF878 ZSWIM4 ZZEF1
